Paper: PMC8589460
Source: Rummagene, which extracts columns of genes from supplementary tables. Genes are given as human symbols even where the study used another organism, and not in the table's order.

Column: ijmm-49-01-05056.nxml--Agents
Caption: of these therapy targets on CRC in the Wnt/β-catenin signaling pathway are presented in **Table II**  Other Wnt/β-catenin signaling-associatedtargets for CRC therapyFZD6TCFWnt3, LRP6GSK-3βLEF1TCF7L2TRIP6TCF/LEFGlycoprotein 90KTCF4-miR-30-5pMAPK7Axin1FoxM1IRF1LRP6DVL
Genes (20): CAPNS1, EGFL6, HMGA1, IFIT2, ISG15, LGR5, LHX4, NPTX2, NUP153, RNF146, RNF43, SATB1, STOML2, TCF3, TMEM8B, TTPAL, USP22, USP39, USP44, ZNRF3

Column: ijmm-49-01-05056.nxml--Targets
Genes (10): DVL1, FZD6, HNF4A, IRF1, LEF1, LRP6, MAPK7, TCF4, TCF7L2, TRIP6
